Paper: PMC9794594 (part 5 of 8)
Source: Rummagene, which extracts columns of genes from supplementary tables. Genes are given as human symbols even where the study used another organism, and not in the table's order.

Column: DataSheet_1.xlsx-ST4-Unnamed_5
Caption: 2021. For the ICGC-Pancreatic Cancer - Australia (ICGC-PACA-AU) cohort, data were obtained from the **Supplementary Material**  Click here for additional data file
Genes (1194): A1CF, A4GNT, ABCA5, ABCC3, ABCC6, ABCD3, ABCG5, ABCG8, ABHD18, ABHD2, ABR, ACACB, ACADM, ACADS, ACBD5, ACE, ACE2, ACER2, ACOT11, ACP6, ACSF3, ACSL5, ACSS1, ACSS2, ACTR3C, ACVR1B, ACVR2A, ACY3, ADAM28, ADAM9, ADAP1, ADD3, ADGRD1, ADGRG2, ADGRG6, ADH1B, ADH1C, ADRA2A, AFTPH, AGBL1, AGFG2, AGMAT, AGR2, AGR3, AHCYL2, AHI1, AIFM3, AK7, AKAP19, AKAP8, AKR1B10, AKR1C3, AKR1C4, AKR1C8, AKR7A3, AKR7L, ALDH18A1, ALDH1A1, ALDH2, ALDH9A1, ALDOB, AMBRA1, AMIGO1, AMN, ANAPC4, ANG, ANKAR, ANKDD1B, ANKHD1, ANKRD18A, ANKRD22, ANKRD36C, ANKRD40CL, ANKS4B, ANO5, ANO7, ANXA10, ANXA13, ANXA4, AOC1, AP1G1, AP1M2, AP4B1, APAF1, APOBEC1, AQP7, ARFGEF3, ARHGAP12, ARHGAP21, ARHGAP26, ARHGAP44, ARHGAP6, ARHGEF10L, ARHGEF12, ARHGEF16, ARHGEF38, ARHGEF40, ARHGEF7, ARHGEF9, ARID4A, ARL14, ARRB1, ARSL, ASAP3, ASB12, ASH1L, ASL, ASPRV1, ASRGL1, ATP10B, ATP11A, ATP13A4, ATP13A5, ATP2A3, ATP5F1C, ATP7A, ATP7B, ATP8A1, ATP8B1, ATP9A, AXDND1, AZGP1, B4GALNT3, B4GALT4, BACE2, BAIAP2L1, BAIAP2L2, BCAS1, BCL2L14, BCL2L15, BCOR, BEND7, BFAR, BICDL2, BICRA, BIN1, BIVM, BIVM-ERCC5, BKGD, BLNK, BMP2, BNIP5, BROX, BRWD1, BTD, BTNL9, C1orf115, C1orf210, C2CD5, C2orf72, C4BPA, C4BPB, C4orf33, C6, C6orf136, C9orf152, CA13, CA2, CA3, CA8, CABLES1, CACNA1D, CACNA1F, CADPS2, CALCOCO2, CALML4, CAMK2D, CAMKMT, CAMSAP3, CAMTA2, CAPN10, CAPN12, CAPN13, CAPN5, CAPN6, CAPN8, CAPN9, CARD10, CARMIL1, CARMIL3, CASK, CASP10, CASP7, CASR, CASZ1, CAT, CATSPERB, CBLC, CCDC125, CCDC159, CCDC183, CCDC198, CCDC28A, CCDC68, CCDC7, CCL15, CCNB3, CCNT2, CCP110, CCSER1, CD164, CD19, CD5, CDC42EP1, CDCA7, CDH17, CDHR5, CDK10, CDK11A, CDKN2AIP, CDX2, CEACAM1, CEACAM18, CEACAM7, CEBPA, CEMIP2, CES2, CES3, CFAP221, CFAP65, CFTR, CGN, CGNL1, CHAD, CHD1L, CHDH, CHKA, CHPT1, CHRM1, CISD3, CKMT1B, CLCN5, CLDN15, CLDN18, CLDN2, CLDND2, CLINT1, CLIP2, CLK2, CLMN, CLYBL, CMBL, CMPK1, CNKSR1, CNNM1, CNNM3, CNNM4, CNOT11, CNTFR, COBL, COBLL1, COG3, COG7, COL27A1, COL9A2, COLEC11, COP1, COQ8A, CPT1A, CRACD, CREB3L1, CRIPTO3, CRISP2, CRISP3, CRY2, CRYBB3, CRYL1, CRYM, CRYZ, CTNND1, CTSE, CTSS, CUZD1, CXADR, CYB5A, CYB5R5, CYP2A6, CYP2B6, CYP2C18, CYP2C8, CYP2C9, CYP2J2, CYP2S1, CYP2W1, CYP3A7, CYP3A7-CYP3A51P, CYP4F12, CYSTM1, DBI, DBNDD2, DCAF6, DCDC2, DCDC2C, DCLRE1C, DCTN1, DDAH1, DDC, DEGS2, DENND2D, DENND5B, DEPTOR, DHTKD1, DIAPH2, DIP2A, DIRAS2, DISP1, DLG3, DMTN, DNAH5, DNAH8, DNAJC1, DNAJC15, DNAJC22, DNM2, DOCK6, DOK4, DRC4, DTX4, EDEM3, EDN3, EEF2K, EEIG2, EEPD1, EFCAB14, EFNA2, EIF2AK3, ELAPOR1, ELF2, ELF3, ELL3, ELMO3, ELOVL7, EML4, ENAM, ENTPD2, ENTPD5, ENTPD6, ENTPD8, ENTREP1, EPB41, EPB41L1, EPB41L4B, EPB41L5, EPCAM, EPHA10, EPHX2, EPN1, EPS8L3, ERBB3, ERCC5, ERI2, ERICH5, ERN2, ETNK1, EVI5, EXOC3L4, F11, F5, FA2H, FAAH, FAM107B, FAM135A, FAM153A, FAM156A, FAM177B, FAM217A, FAM221A, FAM3B, FAM3D, FAM76A, FAR2, FARP2, FASTKD1, FBLIM1, FBP1, FCGRT, FCSK, FER1L6, FGD4, FGF9, FGFR2, FHDC1, FHIT, FMNL2, FMO5, FNBP1L, FNIP2, FOS, FOXA2, FOXA3, FOXD2, FOXP1, FREM2, FRK, FRMD1, FRY, FSAF1, FUT2, FUT4, FUT6, FUT9, FZD5, GAB2, GABPB2, GAK, GALC, GALE, GALM, GALNT4, GALNT6, GAS2L3, GATA4, GATA6, GATM, GBA2, GBA3, GC, GCC2, GCKR, GCNT3, GCNT4, GDA, GDPD3, GFI1B, GFPT1, GGT6, GGT7, GHRHR, GHRL, GIPC2, GJB1, GK5, GLB1L2, GLOD5, GLUD2, GLYCTK, GMDS, GNA11, GNAT3, GNG12, GNPAT, GOLGA4, GOLGB1, GOLM1, GOLPH3L, GORASP1, GP2, GPBAR1, GPC3, GPD1, GPD1L, GPR35, GPR52, GPR63, GPT, GPX2, GRAMD1B, GRIN2B, GRK5, GRTP1, GSAP, GSDMB, GSR, GSTA1, GSTA2, GSTM4, HABP2, HDHD3, HENMT1, HEPH, HGD, HHLA2, HIBCH, HID1, HIP1R, HIPK2, HKDC1, HMGCS2, HNF1A, HNF1B, HNF4A, HNF4G, HNMT, HOOK1, HOOK2, HSD11B2, HSD17B11, HSD17B13, HSD17B2, HSF4, HSPA14, HTR1B, HUNK, HYAL1, HYCC2, HYKK, ICA1, ICOSLG, IFT122, IFT172, IFT88, IHH, IKBKB, IL10RB, IL15RA, IL17RB, IL17REL, IL22RA1, IL23R, IL6R, IL7, IMPA1, IMPA2, INO80D, INPP1, INPP5A, INPP5J, INSR, IQGAP2, IQSEC2, IRF2, IRF8, ITPRID1, ITSN1, ITSN2, IYD, JAK2, KALRN, KANK1, KAZALD1, KCNC4, KCND3, KCNE2, KCNE3, KCNK1, KCNK10, KCNK5, KCNQ1, KHNYN, KIAA0319L, KIAA0513, KIAA1217, KIAA1671, KIF12, KIF13B, KIF16B, KIF21B, KIF3B, KIF5B, KLC4, KLF2, KLF3, KLF5, KLHDC2, KLHDC7A, KLHL20, KLHL33, KMT5B, KPNA7, KRIT1, KRTAP5-4, KY, LACTB2, LARGE1, LARP1B, LARP4B, LBR, LCORL, LDHD, LENG8, LGALS2, LGALS4, LGMN, LGR4, LGR5, LIMA1, LIMK2, LIPH, LMBRD2, LMF1, LNX1, LNX2, LONRF3, LPCAT4, LPIN1, LPIN2, LPIN3, LRATD1, LRCH1, LRIG1, LRP5, LRRC31, LRRC36, LRRC66, LRRC75A, LSS, LYSMD4, LYZ, LZTS3, MAGI1, MAGI3, MAGIX, MAOA, MAP3K21, MAP7, MAPK3, MAPRE2, MARCKSL1, MARVELD3, MAT2A, MATN2, MBNL3, MCEE, MCF2L, MCTP2, MCU, MECOM, MED16, MEIS1, MFSD8, MGAM2, MGAT5, MGLL, MGST2, MGST3, MICU1, MINDY3, MIPOL1, MLH3, MLPH, MLX, MMP15, MNMIP1, MOB3B, MOGAT3, MON2, MPHOSPH8, MPST, MRAP2, MS4A8, MSH5, MT1G, MTIF3, MTMR10, MTMR11, MTMR12, MTMR8, MTRF1, MTUS1, MUC1, MUC13, MUC17, MUC3A, MUC5AC, MUC6, MUCL3, MUTYH, MYB, MYCBP2, MYCN, MYO15A, MYO18A, MYO1A, MYO1D, MYO5B, MYO6, MYO7A, MYO7B, MYOCD, MYOM1, MYRF, MYZAP, NAA16, NBEAL1, NBPF11, NCMAP, NCOA2, NCOR1, NCR3LG1, NEDD4L, NEK3, NHEJ1, NHERF4, NHLRC3, NKTR, NMT2, NMUR1, NOS1AP, NOSTRIN, NPAS2, NPC1L1, NPDC1, NPIPA3, NPIPB13, NPSR1, NQO1, NR0B2, NR1I2, NR3C2, NR5A2, NSMCE4A, NSUN6, NUDT12, NXF3, OCA2, OCLN, ODAM, OIT3, OLFM4, OMP, ONECUT1, OPHN1, OR52B2, ORC2, ORM2, OSBPL2, OSBPL7, OSGEP, OTC, OVOL2, PAK1, PAN3, PAQR8, PARD3B, PARD6A, PARP4, PATJ, PCK1, PCSK5, PDE11A, PDE3B, PDE8A, PDHA1, PDIA2, PDK4, PDX1, PDXDC1, PDZD8, PDZK1IP1, PELI1, PELI2, PFKFB2, PGAP4, PGC, PGPEP1, PHACTR2, PHGR1, PHKA2, PHLPP1, PHOSPHO2-KLHL23, PHYH, PHYKPL, PIAS1, PIGR, PIK3C2A, PIK3C2B, PIP5K1B, PIWIL2, PIWIL4, PKDCC, PKP4, PLA2G10, PLA2G4A, PLAC8, PLBD1, PLCB4, PLCE1, PLCH1, PLD1, PLD2, PLEKHA1, PLEKHA6, PLEKHD1, PLEKHH1, PLEKHH2, PLEKHS1, PLLP, PLS1, PNPLA7, PNRC2, POC1B, POF1B, POFUT3, POGZ, POLD3, POU2AF3, POU5F1, PPARA, PPARGC1A, PPARGC1B, PPFIA3, PPFIBP2, PPM1B, PPM1H, PPP1R12B, PPP1R13B, PPP1R1B, PPP1R21, PPP1R36, PPP2R5A, PRDM16, PRELID2, PRELP, PREP, PRKAB1, PRKACB, PRKCD, PRKCE, PRKG1, PROK1, PROM1, PROSER1, PRPF18, PRPF38B, PRR15L, PRR22, PRSS3, PRTFDC1, PSAPL1, PSPC1, PTER, PTGER2, PTPN18, PTPRH, PTPRJ, PTPRN2, PTPRR, PTTG2, PUDP, PXMP2, RAB11FIP1, RAB3B, RAB40B, RAB4A, RAB6D, RABEP1, RABGAP1L, RAD51D, RALGAPA2, RALGPS1, RALYL, RAP1GAP, RAP1GAP2, RAPGEF5, RAPGEFL1, RASAL1, RASEF, RASSF6, RAVER2, RBM17, RBM26, RBM33, RBM39, RBM44, RBM47, RBPMS, RCBTB2, RCOR3, RDH10, REG1A, REG4, REPS2, RETSAT, RFFL, RHBDL2, RHOU, RHPN2, RIMKLA, RMDN2, RMND5A, RMND5B, RNASE13, RNASE4, RNF103, RNF103-CHMP3, RNF128, RNF133, RNF148, RNF32, RPGRIP1, RPIA, RPS6KA1, RPS6KA3, RRBP1, RSBN1L, SACK1E, SAFB2, SAMD12, SAMD13, SAPCD1, SCGB2A1, SCIN, SCMH1, SCOC, SCP2, SCTR, SCYL3, SDCBP2, SEC16B, SEL1L3, SELENBP1, SELENOP, SEMA4G, SEPSECS, SERINC5, SERPINA4, SETD4, SGK2, SGPP2, SGSM1, SGSM3, SH2D4A, SH2D6, SH2D7, SH3BGRL2, SH3D19, SH3RF1, SH3YL1, SHC2, SHH, SHROOM3, SHTN1, SIDT1, SIGLEC8, SIMC1, SIRAL1, SLAIN1, SLC10A7, SLC12A2, SLC17A9, SLC18B1, SLC19A3, SLC1A1, SLC22A23, SLC22A9, SLC25A13, SLC25A15, SLC25A20, SLC25A45, SLC26A5, SLC26A9, SLC27A2, SLC28A2, SLC29A2, SLC2A13, SLC35D2, SLC35F5, SLC37A1, SLC37A4, SLC39A14, SLC39A5, SLC3A1, SLC40A1, SLC41A2, SLC43A1, SLC44A3, SLC44A4, SLC46A3, SLC4A4, SLC4A8, SLC5A1, SLC60A1, SLC67A1, SLC6A20, SLC9A1, SLC9A2, SLC9A3, SLC9A4, SLC9B2, SLFNL1, SMAGP, SMPD3, SMPDL3A, SORBS3, SORL1, SOWAHA, SOX8, SP140L, SPATA13, SPATA18, SPATA6, SPATA6L, SPIN2B, SPINK1, SPIRE2, SPMIP11, SPPL2B, SPRED2, SRC, SREBF2, SRRM2, SSBP3, SSH2, SSTR1, ST6GALNAC1, STAM2, STARD10, STAT5A, STAT5B, STAT6, STK31, STK39, STX18, STX19, STX3, STXBP2, STXBP6, SUCLG1, SUCLG2, SUGT1, SULT1B1, SULT1C2, SV2C, SVIP, SWT1, SYBU, SYN2, SYNE2, SYNPR, SYT13, SYTL2, SYTL4, SYTL5, TAC3, TACC1, TACC2, TAF1, TARS3, TAS2R3, TBC1D30, TBC1D8B, TBXAS1, TC2N, TCEA3, TCF7L2, TDRD3, TEP1, TESC, TEX11, TEX35, TFF2, TGDS, TGFBR3, TGOLN2, THRA, THRB, TINAG, TJP3, TLDC2, TLE1, TLL2, TLN2, TLX1, TM4SF5, TM9SF3, TMC4, TMC5, TMCO4, TMEM131, TMEM132B, TMEM135, TMEM150B, TMEM163, TMEM176B, TMEM182, TMEM198, TMEM220, TMEM272, TMEM37, TMEM38A, TMEM45B, TMEM50B, TMEM51, TMEM63A, TMEM82, TMEM86B, TMEM97, TMEM98, TMPRSS2, TMPRSS3, TMT1A, TNFRSF11A, TNFRSF14, TNFSF13, TNIK, TOM1L1, TOX3, TP53I11, TPD52, TPK1, TPP2, TRAPPC9, TRIM10, TRIM15, TRIM2, TRIM31, TRIM54, TRIM7, TRIOBP, TRMT10B, TRMT11, TRNP1, TRPM4, TRPM5, TSPAN12, TSPAN3, TSPAN8, TTC13, TTC17, TTC33, TTC38, TTC39A, TTC39B, TTC6, TTLL4, TTLL6, TXNDC16, TYW5, UGGT2, UGT1A9, UGT2A3, UGT2B15, UMOD, UNC13B, UNC5CL, UPF3A, USH1C, USP12, USP48, UTP14C, VASP, VDAC1, VIL1, VILL, VIPR1, VPS13A, VPS13D, VPS36, VPS54, VSIG1, VSIG2, VSTM5, VWA3B, WAPL, WBP2NL, WDR59, WDR72, WIPF3, WWC1, WWP1, WWP2, XK, XKR9, XPNPEP1, XYLT1, YJU2B, ZCCHC2, ZDHHC11B, ZDHHC7, ZFP3, ZFPM1, ZFYVE27, ZFYVE28, ZG16B, ZKSCAN1, ZMYM2, ZMYM5, ZMYND11, ZMYND15, ZNF14, ZNF182, ZNF225, ZNF248, ZNF266, ZNF33A, ZNF33B, ZNF429, ZNF438, ZNF44, ZNF441, ZNF443, ZNF493, ZNF506, ZNF552, ZNF564, ZNF619, ZNF662, ZNF69, ZNF774, ZNF792, ZNF799, ZNF816-ZNF321P, ZNF823, ZNF852

Column: DataSheet_1.xlsx-ST4-Unnamed_6
Caption: 2021. For the ICGC-Pancreatic Cancer - Australia (ICGC-PACA-AU) cohort, data were obtained from the **Supplementary Material**  Click here for additional data file
Genes (1502): A1CF, A4GNT, AACS, ABAT, ABCA3, ABCB1, ABCC6, ABCD3, ABHD14A, ABHD14B, ABHD18, ABHD2, ABHD6, ACAA1, ACACB, ACAD8, ACADM, ACADS, ACADSB, ACBD4, ACBD5, ACE2, ACER2, ACOX1, ACOX3, ACRBP, ACSL6, ACSM1, ACSS1, ACSS2, ACTL10, ACTR3B, ACTR3C, ACTR8, ACVR1B, ACVR2A, ACY1, ACY3, ADAMTS17, ADAT3, ADCY5, ADCY6, ADD3, ADGRG2, ADH1C, ADH6, ADPRHL1, ADRA2A, AFTPH, AGBL3, AGFG2, AGMAT, AGR2, AGR3, AGT, AHCYL2, AK9, AKAP19, AKNA, AKR1C3, AKR1C4, AKR7A3, AKR7L, ALAD, ALDH1A1, ALDH2, ALDH5A1, ALDH9A1, ALDOB, ALG14, ALPI, AMACR, AMBP, AMER1, AMER3, AMIGO1, AMN, AMT, AMY2B, ANG, ANGEL1, ANGEL2, ANK3, ANKAR, ANKDD1B, ANKRA2, ANKRD16, ANKRD40CL, ANKRD46, ANKS4B, ANO5, ANO7, ANXA13, ANXA4, AOC1, AP4B1, APEH, APIP, APOA1, APOA4, APOB, APOBEC1, APPL1, AQP1, AQP11, AQP7, ARFGEF3, ARHGAP12, ARHGAP26, ARHGAP44, ARHGAP6, ARHGEF10L, ARHGEF26, ARHGEF28, ARHGEF37, ARHGEF38, ARL15, ARMCX5, ARPIN, ARRB1, ARSD, ARSL, ASH1L, ASMTL, ASPA, ASPRV1, ASRGL1, ATE1, ATOH1, ATOH8, ATP13A4, ATP1A1, ATP1B1, ATP2A3, ATP6V0E2, ATP7B, ATP8A1, ATP8B1, ATP9A, AUH, AZGP1, B3GALT2, B3GNT8, B4GAT1, BACE2, BAHD1, BAIAP2L2, BCAS1, BCDIN3D, BCKDHB, BCL11B, BCL2L14, BCL2L15, BCOR, BDH1, BECN1, BEND3, BEND7, BEX5, BICDL1, BICDL2, BICRAL, BKGD, BLNK, BNIP5, BOLA1, BRI3BP, BRME1, BRWD1, BRWD3, BSN, BSPRY, BTBD16, BTBD3, BTBD9, BTC, BTD, BTG2, BTNL3, BTNL9, C16orf89, C1orf115, C1orf210, C1orf226, C1orf56, C2CD2L, C2CD4B, C2CD5, C2orf72, C3orf62, C4orf33, C6orf136, C8G, C9orf152, CA13, CA8, CAB39L, CABLES1, CACFD1, CACNA1D, CACNA1F, CADPS, CADPS2, CALML4, CAMKMT, CAMSAP3, CAPN13, CAPN5, CAPN6, CAPN7, CAPN8, CAPN9, CARMIL3, CASP6, CASR, CASZ1, CATSPERB, CBFA2T2, CBFA2T3, CBR4, CBX7, CBX8, CCDC12, CCDC121, CCDC125, CCDC134, CCDC141, CCDC148, CCDC171, CCDC174, CCDC183, CCDC198, CCDC61, CCDC66, CCDC7, CCDC88C, CCNB3, CCNG1, CCNO, CCR6, CCSER1, CD5, CDADC1, CDC42EP5, CDC42SE2, CDH16, CDHR5, CDKL1, CDKN2AIP, CDNF, CDX2, CEBPA, CEP68, CEP70, CERS6, CES2, CFAP221, CFAP65, CFAP92, CGN, CGNL1, CHDH, CHPT1, CHRM3, CHRNA7, CHST5, CILK1, CIRBP, CKMT1B, CLASP2, CLCA1, CLCN2, CLCN5, CLDN15, CLDN18, CLDN2, CLDN23, CLEC3B, CLINT1, CLMN, CLUH, CLYBL, CMBL, CMC1, CMTM8, CNNM3, CNOT10, CNOT6L, COA5, COBL, COBLL1, COCH, COG2, COL4A3, COL9A1, COP1, COQ8A, CPS1, CRACD, CRB3, CRBN, CREB3L1, CREB3L3, CREB3L4, CRIPTO, CRTC1, CRYL1, CST3, CTDSPL, CTSE, CTSS, CTXND1, CYB561D1, CYB561D2, CYB5A, CYB5R5, CYP20A1, CYP2B6, CYP2C18, CYP2C9, CYP2J2, CYP3A7, CYP4F2, CYP4V2, CYSTM1, DAG1, DAPK2, DCAF11, DCLRE1A, DCX, DDAH1, DDC, DECR2, DEFA6, DEGS2, DENND11, DENND2D, DENND4C, DENND6A, DEPTOR, DET1, DFFB, DGAT2, DGKE, DGKQ, DHTKD1, DHX30, DIAPH2, DISP1, DKK4, DLG3, DMAC2L, DMBT1, DMTN, DMXL1, DNAAF2, DNAH1, DNAH6, DNAJC22, DOK7, DOP1A, DOP1B, DPEP1, DPM3, DTWD2, DUSP19, DUSP8, DYNC2LI1, DZIP3, EAF1, ECHDC2, ECI2, EDEM3, EDN3, EEF2K, EFCAB14, EFCAB5, EIF1B, EIF2AK3, EIF4EBP2, ELAPOR1, ELL3, ELOVL7, EML4, EML5, ENAM, ENTPD8, ENTREP1, EPB41, EPB41L4B, EPB41L5, EPC1, EPCAM, EPHA10, EPHX1, EPHX2, EPM2AIP1, EPN1, EPN3, EPS8L3, ERBB3, ERBB4, ERICH5, ERN2, ESYT3, ETFBKMT, ETFDH, ETNK1, ETV4, EXOC3L4, EXOC6, EXOG, F11, F5, FAAH, FAAH2, FABP2, FAIM2, FAM107A, FAM117A, FAM117B, FAM120B, FAM171A1, FAM174B, FAM177B, FAM221A, FAM222A, FAM3A, FAM3B, FAM3D, FAM53B, FAM8A1, FANCL, FARP2, FBXL14, FBXL16, FBXL17, FBXO21, FBXO25, FBXO46, FBXO9, FCSK, FDX1, FER1L6, FFAR4, FGF9, FGGY, FHDC1, FHIT, FITM2, FLVCR1, FMC1, FMO5, FN3K, FNDC3A, FNIP2, FOXA2, FOXA3, FOXD2, FOXO4, FOXP4, FPGT, FPGT-TNNI3K, FRAS1, FRAT1, FRAT2, FREM2, FRMD4B, FRY, FRZB, FSAF1, FUT2, FUT4, FYCO1, FZD5, GAB2, GABPB2, GABRB3, GADD45G, GAK, GALM, GALNT12, GALNT3, GALNT4, GALNT6, GALNT7, GALNT8, GAS2, GAS2L3, GATA6, GATM, GBA2, GCC2, GCFC2, GCNT4, GDAP1, GDPD1, GDPD2, GDPGP1, GET1, GFPT1, GFRA1, GFUS, GGT6, GGT7, GHDC, GHRL, GIMAP2, GIPC2, GJB1, GK5, GKAP1, GLCCI1, GLP2R, GLS2, GLUD2, GLYCTK, GMCL1, GMDS, GMPPB, GMPR, GNA11, GNAZ, GNG7, GNPAT, GOLGA4, GOLPH3, GOLPH3L, GP2, GPBAR1, GPC3, GPC5, GPD1, GPD1L, GPHRB, GPR35, GPRC5C, GPT, GPT2, GPX2, GRAMD1C, GRID2IP, GRTP1, GSE1, GSR, GSTA1, GSTA2, GSTA4, GSTK1, GSTM3, GSTM4, GTF2IRD2, GTPBP6, GUCY2C, H3-3A, HABP2, HACL1, HACL2, HADH, HCN4, HDAC11, HDAC4, HDDC3, HDHD2, HDHD3, HEATR5B, HEMK1, HEPACAM2, HES6, HGD, HHEX, HIBCH, HID1, HIGD1A, HIP1R, HIPK2, HLCS, HLF, HMGCS2, HNF1A, HNF4A, HNF4G, HNMT, HOMER2, HOOK1, HPGD, HPN, HS3ST5, HSD17B11, HSD17B13, HSD17B2, HUNK, HYKK, IBA57, ICA1, ICA1L, ID2, IDNK, IFRD2, IFT172, IFT20, IGFALS, IGFN1, IGSF9B, IHH, IL17RB, IL17RC, IL17REL, IL22RA1, IL23R, IL33, IL7, IMPA2, ING3, INPP5J, INSR, IP6K1, IP6K2, IQGAP2, IRF2BP1, IRX5, ISOC1, ITIH1, ITLN1, ITM2A, ITPRID1, IVD, IYD, JADE1, JAK2, JTB, KALRN, KANK1, KANSL1L, KAT14, KAT2B, KAZALD1, KBTBD11, KBTBD7, KCND3, KCNE3, KCNJ11, KCNJ3, KCNK10, KCNK5, KCNQ1, KCTD14, KCTD18, KCTD6, KDM6A, KDM8, KHK, KHNYN, KIAA0319L, KIAA0513, KIAA1143, KIAA1549, KIAA1671, KIAA1958, KIF12, KIF21B, KIF3B, KIF9, KLC4, KLF15, KLF3, KLHDC2, KLHDC9, KLK1, KY, LACTB2, LARGE1, LARP1B, LBR, LCOR, LCORL, LCT, LDHD, LEAP2, LFNG, LGALS2, LGALS4, LGR4, LIAS, LIMD1, LIPE, LIPT1, LIPT2, LMBRD1, LMBRD2, LMF1, LMO4, LMTK1, LMTK2, LNX1, LNX2, LONRF2, LONRF3, LPIN1, LRIG1, LRP5, LRRC2, LRRC26, LRRC28, LRRC31, LRRC36, LRRC66, LRRC75A, LRRC8B, LTC4S, LYSMD1, LYZ, MACROD2, MAGI1, MAGI3, MAML3, MAN2A2, MAOA, MAP2K6, MAP3K21, MAP4K3, MAP7, MAPRE2, MARCKSL1, MARS2, MARVELD3, MAST3, MAT2A, MATN2, MBNL3, MBTD1, MCCC1, MCCC2, MCEE, MCF2L, MCM3AP, MCTP2, MECOM, MED12, MEIS1, MEP1A, METTL25B, MFSD6, MGAM2, MGAT3, MGAT4A, MGAT5, MGST2, MGST3, MIA3, MID1, MID1IP1, MINDY1, MINDY3, MISO1, MKRN1, MKRN2OS, MLXIPL, MLYCD, MMAA, MMP15, MMUT, MNX1, MOAP1, MOGAT1, MOGAT2, MPC2, MPND, MPP7, MPST, MRAP2, MRPL34, MRPS25, MRPS30, MS4A8, MST1, MT-CO1, MT-ND3, MTERF2, MTHFD2L, MTHFR, MTIF3, MTMR10, MTMR11, MTMR12, MTMR8, MTRES1, MTRF1, MTURN, MTUS1, MUC1, MUC13, MUC17, MUC3A, MUSK, MUTYH, MYB, MYCN, MYLIP, MYO1A, MYO1D, MYO6, MYO7B, MYOM1, MYORG, MYRIP, NAA16, NAALADL2, NANOG, NAPEPLD, NBEAL2, NCMAP, NCOA2, NCR3LG1, NDUFA5, NDUFAF4, NEB, NECAB3, NEDD4L, NEIL1, NEK3, NEK4, NEO1, NEURL1, NEURL2, NFIA, NFIB, NGLY1, NHSL1, NIPAL2, NME6, NMNAT3, NMUR1, NOP53, NOS1, NOS1AP, NOSTRIN, NOXA1, NPC1L1, NPDC1, NPRL2, NQO1, NR0B2, NR1D2, NR1I2, NR2C2, NR2F6, NR3C2, NR5A2, NSMCE4A, NSUN3, NSUN6, NUDT12, NUDT16, NUP35, NWD1, OARD1, OCLN, OFD1, OGDHL, OGG1, OGT, OLFM1, OMA1, ORC2, OSBPL2, OSBPL7, OTC, OTUD7A, OVGP1, OVOL2, OXNAD1, OXSM, P2RX1, P4HTM, PACRG, PAIP2B, PAK3, PANK1, PANK3, PAQR8, PARD3B, PARD6A, PARM1, PATJ, PATZ1, PBRM1, PBX1, PCBD2, PCCA, PCF11, PCGF5, PCK1, PCK2, PCMTD1, PDE11A, PDE12, PDE8A, PDHB, PDIK1L, PDK2, PDK4, PDX1, PDXDC1, PDZK1, PELI2, PER3, PEX11A, PEX11B, PEX2, PFKFB2, PGAP3, PGBD2, PGC, PGPEP1, PHETA1, PHF8, PHGR1, PHKA2, PHLPP1, PHOSPHO2, PHOSPHO2-KLHL23, PHYH, PHYHIPL, PI4K2B, PIGM, PIGP, PIGR, PIK3C2B, PIP5K1B, PIWIL2, PIWIL4, PKDCC, PKP4, PLA1A, PLA2G10, PLA2G12A, PLA2G2D, PLA2G6, PLCB4, PLCE1, PLCH1, PLD1, PLEKHA4, PLEKHA6, PLEKHB1, PLEKHH1, PLEKHS1, PLLP, PLPBP, PLPP5, PLS1, PLXNA2, PLXNB1, PMEL, PMPCB, PNPLA2, PNPLA7, POC1B, POF1B, POU2AF1, POU2AF3, PPARA, PPARGC1A, PPARGC1B, PPFIA3, PPFIBP2, PPIP5K1, PPM1B, PPM1H, PPM1L, PPM1N, PPOX, PPP1R13B, PPP1R14D, PPP1R1B, PPP2R5A, PRDM16, PRELID2, PREPL, PRKAB1, PRKAR2A, PRKCD, PRKN, PRLR, PROM1, PROX1, PRR15, PRR15L, PRR36, PRRT3, PRSS16, PRSS3, PRUNE1, PSEN2, PSTK, PTCD1, PTCH1, PTER, PTGDR2, PTGER4, PTGR3, PTPN18, PTPN4, PTPRJ, PTPRN2, PTPRT, RAB11FIP1, RAB17, RAB19, RAB20, RAB26, RAB33B, RAB39B, RAB3C, RAB3D, RAB3IP, RAB40B, RAB4A, RALGAPA1, RALGAPA2, RALGPS1, RAP1GAP, RAP1GAP2, RAPGEF5, RASEF, RASL11B, RASSF6, RAVER2, RBM47, RBP2, RBSN, RC3H1, RCAN3, RCHY1, RDH12, REEP6, REG1A, REG3A, REG4, REPIN1, REPS2, RETSAT, RFX3, RFX5, RGS5, RGS7, RGS7BP, RHOU, RIMKLA, RINL, RMDN2, RMND5B, RNASE4, RNF103, RNF125, RNF128, RNF167, RNF183, RNF186, RNF208, RNF32, RNFT2, RNLS, ROR1, RPH3AL, RPIA, RPP14, RPRD2, RPS6KL1, RSBN1, RSBN1L, RUNDC1, SACK1E, SACM1L, SAMD13, SAMD5, SAR1B, SARM1, SAXO2, SCAMP5, SCAP, SCARA5, SCGB2A1, SCGN, SCIN, SCLY, SCML4, SCN7A, SCP2, SCTR, SCUBE1, SCYL3, SDHAF3, SDHAF4, SDSL, SEC11C, SEC14L5, SEL1L3, SELENBP1, SELENOP, SEMA3G, SEMA4G, SEMA6A, SEMG1, SEPHS2, SEPSECS, SERAC1, SERGEF, SERPINA10, SERPINA4, SERPINA6, SETD2, SETD4, SFRP5, SFTPA2, SFXN2, SGK2, SGSM1, SGSM3, SH2D6, SH2D7, SH3BGRL2, SH3RF1, SH3YL1, SHC2, SHH, SHROOM3, SHTN1, SI, SIDT1, SIDT2, SIGIRR, SIMC1, SIRT1, SLAIN1, SLAMF6, SLAMF7, SLC10A5, SLC12A2, SLC12A9, SLC13A2, SLC18B1, SLC19A3, SLC1A1, SLC22A23, SLC25A15, SLC25A20, SLC25A23, SLC25A35, SLC25A38, SLC26A3, SLC26A5, SLC26A9, SLC27A1, SLC27A2, SLC27A3, SLC28A2, SLC2A11, SLC2A13, SLC2A2, SLC35A3, SLC35F5, SLC37A1, SLC37A4, SLC38A11, SLC39A5, SLC3A1, SLC40A1, SLC43A1, SLC44A3, SLC44A4, SLC48A1, SLC4A4, SLC4A8, SLC5A1, SLC5A9, SLC60A1, SLC67A1, SLC67A2, SLC68A1, SLC6A19, SLC6A20, SLC7A4, SLC7A8, SLC9A3, SLC9A4, SLCO5A1, SMAD9, SMARCC1, SMCO4, SMDT1, SMIM11, SMIM14, SMIM31, SMIM7, SMPD3, SMPDL3B, SORBS2, SORT1, SOWAHA, SOX8, SOX9, SP5, SPAG16, SPATA13, SPATA2, SPATA6, SPATA6L, SPCS1, SPINK1, SPIRE2, SPRED2, SPRY2, SPTBN1, SRC, SREBF2, SRL, SSBP3, SSR4, SSTR1, SSX2IP, ST18, ST6GALNAC3, STARD10, STBD1, STIM2, STK39, STOX1, STX19, STXBP3, STXBP6, SUCLG2, SULT1C2, SV2C, SVIP, SWSAP1, SWT1, SYBU, SYDE2, SYNPR, SYP, SYT13, SYTL2, TACC1, TACC2, TADA2B, TAF1, TAFA2, TATDN3, TBC1D30, TBC1D5, TBXAS1, TC2N, TCAIM, TCEA3, TCEANC, TCTA, TECPR1, TEF, TENT5C, TEP1, TESC, TEX264, TEX9, TFAP4, TFF2, TFF3, TGFBR3, TGOLN2, THAP9, THNSL1, THRA, THRB, TIGD4, TINAG, TIRAP, TJP3, TLCD4, TLDC2, TLE6, TM4SF20, TM4SF5, TM9SF3, TMA7, TMED6, TMEM115, TMEM129, TMEM135, TMEM144, TMEM14A, TMEM163, TMEM168, TMEM198, TMEM205, TMEM229B, TMEM232, TMEM238L, TMEM243, TMEM38A, TMEM50B, TMEM59, TMEM63A, TMEM80, TMEM97, TMEM98, TMPPE, TMPRSS15, TMPRSS2, TMPRSS3, TMT1A, TMT1B, TMTC4, TNFRSF11A, TNK1, TNNC1, TNXB, TOM1L1, TOX, TOX3, TP53INP1, TPD52, TPH1, TPK1, TPPP, TPRN, TRAPPC12, TRAPPC2, TRAPPC6A, TREH, TRIM10, TRIM15, TRIM2, TRIM24, TRIM4, TRIM62, TRIM73, TRMT1L, TRMT2B, TRMT44, TRNP1, TRPM5, TSEN2, TSGA10, TSPAN12, TSPAN13, TSPAN7, TSPAN8, TSSK6, TST, TSTD1, TTC13, TTC33, TTC38, TTC39A, TTC39B, TTC39C, TTLL6, TUSC2, TXLNG, TXNDC16, UBE3D, UBL3, UBP1, UBXN8, UCP2, UFC1, UGT2B17, UGT2B7, UNC13B, UNC13C, UNC5CL, UPF1, USH1C, USP19, USP24, USP33, USP46, VHL, VIL1, VILL, VIPR1, VIPR2, VMAC, VNN1, VPS13A, VPS36, VSTM5, WDSUB1, WDTC1, WFS1, WNK2, WNK4, WNT2B, WWP2, XBP1, XKR9, XYLB, YBEY, YIPF4, ZBED3, ZBTB16, ZBTB42, ZBTB7B, ZBTB7C, ZDHHC1, ZDHHC11, ZDHHC11B, ZDHHC21, ZDHHC23, ZFAND4, ZFHX2, ZFP2, ZFP3, ZFP36L2, ZFP62, ZFPM1, ZG16, ZKSCAN1, ZMYND11, ZMYND12, ZMYND15, ZNF112, ZNF124, ZNF14, ZNF16, ZNF180, ZNF181, ZNF189, ZNF226, ZNF227, ZNF230, ZNF233, ZNF253, ZNF277, ZNF283, ZNF285, ZNF30, ZNF324, ZNF33A, ZNF33B, ZNF37A, ZNF394, ZNF396, ZNF397, ZNF420, ZNF429, ZNF44, ZNF441, ZNF443, ZNF444, ZNF468, ZNF48, ZNF480, ZNF493, ZNF510, ZNF524, ZNF540, ZNF554, ZNF557, ZNF563, ZNF571, ZNF576, ZNF589, ZNF600, ZNF613, ZNF619, ZNF620, ZNF652, ZNF669, ZNF672, ZNF675, ZNF681, ZNF684, ZNF687, ZNF689, ZNF69, ZNF700, ZNF703, ZNF704, ZNF708, ZNF709, ZNF75D, ZNF761, ZNF764, ZNF774, ZNF775, ZNF782, ZNF786, ZNF792, ZNF799, ZNF800, ZNF816, ZNF823, ZNF845, ZNF852, ZNRF2, ZSCAN16, ZSCAN31, ZXDA, ZXDB, ZZZ3

Column: DataSheet_1.xlsx-ST5-Unnamed_1; DataSheet_1.xlsx-ST14-Unnamed_2
Caption: 2021. For the ICGC-Pancreatic Cancer - Australia (ICGC-PACA-AU) cohort, data were obtained from the **Supplementary Material**  Click here for additional data file
Genes (645): A2ML1, A4GALT, ABCA1, ABL2, ACP7, ACTA2, ACTBL2, ACTN1, ADA, ADAM12, ADAM17, ADAM19, ADAMTS14, ADAMTS4, ADAMTS7, ADAMTSL1, ADCY7, AFAP1, AGPAT4, AGTRAP, AHNAK2, AKAP12, AKT3, ALDH1A3, ALOX5AP, ALPK2, AMIGO2, AMOTL1, AMPD3, AMZ1, ANGPT2, ANGPTL4, ANKRD1, ANOS1, ANTXR1, ANXA1, AP2M1, APBA2, AREG, ARHGAP20, ARHGEF25, ARL4C, ARL4D, ARMH4, ARPC2, ARSI, ASAP1, ATP8B3, AXL, B4GALNT1, B4GALT5, BAG2, BASP1, BCAR3, BCAT1, BDNF, BEND6, BGN, BICD2, BMAL2, BMP1, BMP8A, BNC2, BZW1, C16orf46, C1QTNF6, C1R, C6orf15, CALD1, CALU, CATSPER1, CAV1, CAV2, CAVIN1, CBARP, CBX1, CCDC102A, CCDC71L, CCDC74A, CCDC74B, CCDC8, CCDC80, CCL11, CCL13, CCN1, CCN4, CD109, CD14, CD248, CD276, CD44, CD70, CD80, CDA, CDCA4, CDH11, CDH13, CDH2, CDH3, CDK14, CDK5R1, CEBPB, CELSR1, CEP170, CERCAM, CGB5, CGB7, CHN1, CHPF, CHST11, CHST14, CHST15, CHST3, CHST6, CHSY3, CILP, CLDND1, CLEC11A, CLEC2B, CLEC5A, CLIC4, CLIP4, CLMB, CLMP, CLTCL1, CMTM3, CMTM7, CNIH3, CNN2, CNN3, CNPY4, COL11A1, COL12A1, COL18A1, COL1A1, COL1A2, COL24A1, COL4A1, COL4A2, COL4A5, COL5A1, COL5A2, COL5A3, COL6A1, COL6A2, COL6A3, COL8A1, COL8A2, COLEC12, COPZ2, COX6B2, CPNE2, CPXM1, CPZ, CRABP2, CST6, CTHRC1, CTSB, CTSD, CTSV, CTSZ, CYRIA, CYTH3, DBN1, DCBLD2, DCHS1, DENND2C, DENND5A, DGKI, DIO2, DKK1, DLG5, DNAJB5, DPYSL3, DRAP1, DRP2, DSC3, DSE, DUSP5, DUSP7, DYSF, E2F7, EDNRA, EFEMP1, EGFL6, EGFLAM, EGR2, ELFN1, ELK3, EMILIN1, EMP1, EMP3, ENPEP, EPHB2, EPYC, EREG, ERMN, ETNK2, EVA1A, F2R, FAM171A2, FAM20A, FAM20C, FAM3C, FAM89B, FAP, FBLN2, FBN1, FBXL2, FCER1G, FCGR2A, FCGR3A, FERMT2, FGD1, FGF1, FHOD3, FIBIN, FKBP10, FLNA, FLT1, FMNL1, FMNL3, FN1, FNDC3B, FOXC1, FPR3, FRMD5, FRMD6, FSCN1, FSTL1, FSTL3, FXR1, FZD1, FZD2, FZD6, G0S2, GALNT2, GAPDH, GAS1, GDF11, GFPT2, GJA1, GJB2, GJB3, GJB4, GJB5, GJC1, GLI3, GLIPR1, GLIPR2, GLIS2, GLT8D2, GNA15, GNAI2, GOLT1B, GPC1, GPC6, GPNMB, GPR176, GPR68, GPR87, GPSM1, GPX7, GPX8, GREM1, GSDMC, GSDME, GXYLT2, HACD1, HAPLN1, HAPLN3, HAS2, HAVCR2, HCAR2, HCFC1R1, HEPHL1, HIC1, HLX, HMCN1, HMGB3, HOMER3, HOXD8, HRH1, HSF2BP, HSPA12B, HTR7, HTRA1, IBSP, ICAM5, IGDCC4, IGF1R, IGFBP3, IGFBP6, IGFL1, IGFL2, IGLON5, IKBIP, IL11, IL1RAP, IL20RB, IL31RA, INHBA, INSYN2B, ISG15, ISLR, ISM1, ITGA11, ITGA3, ITGA5, ITPRIP, ITPRIPL2, IVL, JAG2, KANK4, KATNAL1, KCNMB4, KCTD10, KIF3C, KIRREL1, KLC3, KLHDC7B, KLHL4, KLHL5, KLK6, KPNA2, KRT13, KRT14, KRT16, KRT5, KRT6A, KRT81, L1CAM, LAMA4, LAMB1, LAMC2, LARP6, LAYN, LEF1, LGALS1, LILRA6, LIMK1, LLGL1, LOX, LOXL1, LOXL2, LOXL3, LPCAT2, LRP12, LRRC15, LRRC17, LRRC8A, LTBP1, LTBP2, LY6D, LYPD3, MAD2L2, MAF, MAFB, MAPK12, MCC, MCM2, MDFI, MDFIC, MED15, MEIS3, MELTF, MET, MEX3A, MEX3B, MFAP2, MFAP5, MFGE8, MICALL1, MLLT11, MMD, MME, MMP11, MMP13, MMP14, MMP2, MMP9, MN1, MRAS, MSANTD3, MSN, MUC16, MXRA8, MYBL1, MYH10, MYL6B, MYL9, MYO5A, MYOF, NCF2, NCS1, NID1, NID2, NIN, NIPAL4, NKX3-2, NLGN2, NOD2, NOG, NOTCH3, NOX4, NRBP1, NRP2, NT5E, NTAN1, NTM, NTNG2, NUAK1, NXN, OLFML2B, OLFML3, OSCAR, P2RY2, P2RY6, P3H1, P3H3, P3H4, P4HA3, PABPC4L, PADI3, PALLD, PANX1, PANX2, PARD6G, PCDH12, PCDH7, PCDHGC3, PCOLCE, PDCD1LG2, PDGFB, PDGFC, PDGFRL, PDLIM3, PDLIM4, PDPN, PEDS1, PFDN1, PGAM1, PHLDA1, PHLDA3, PHLDB2, PI15, PI4K2A, PKIA, PKM, PLA2G5, PLAT, PLK2, PLOD1, PLOD2, PLPP4, PLS3, PLSCR3, PLXND1, PMAIP1, PMEPA1, PODNL1, POSTN, PPARD, PPEF1, PPFIBP1, PPL, PPP1R14B, PPP1R18, PRDM1, PRICKLE1, PRKD1, PRMT1, PRR16, PRRX1, PRSS23, PSMD2, PTGES, PTHLH, PTK7, PTPN14, PTPRU, PXDN, PYGL, QKI, QTMAN, RAB23, RAB31, RAC3, RAI14, RAP2B, RASAL2, RDX, RECQL, RELT, RFC2, RFLNB, RFX8, RGS16, RGS20, RGS4, RHOD, RND3, RNF217, RPTN, RTL8B, RTL8C, RTN4, RUNX2, S100A16, S100A2, S100A3, S100A9, S1PR5, SACK1A, SCHIP1, SEMA3A, SEMA3C, SEMA3D, SEMA3F, SEMA4C, SEMA7A, SERPINB9, SERPINE1, SERPINH1, SFRP2, SH3PXD2B, SHANK1, SIGLEC1, SIGLEC9, SIX4, SLAMF8, SLC11A1, SLC20A1, SLC22A4, SLC24A2, SLC2A1, SLC2A3, SLC31A2, SLC37A2, SLC39A10, SLC7A5, SMO, SMURF2, SNAI1, SNAI2, SNAPC1, SORCS2, SOX4, SPARC, SPHK1, SPOCD1, SPOCK1, SPSB1, SRPX2, SSC5D, SSH1, SSPN, ST6GAL2, ST6GALNAC5, STX2, SULF1, SUSD5, SYNC, TAGLN, TANC2, TBC1D2, TCF7L1, TDO2, TENM3, TGFB1, TGFB2, TGFB3, TGFBI, TGM2, THBS1, THBS2, THY1, TIMP2, TIMP3, TM4SF19, TMEFF1, TMEM158, TMEM200A, TMEM237, TMEM40, TMOD3, TMSB10, TNC, TNFAIP6, TNFRSF12A, TNFRSF19, TNNT1, TNS4, TOX2, TPBG, TPI1, TREM1, TRMT112, TSHZ3, TSPAN2, TSPAN4, TSPAN9, TTC7B, TTC9, TUBA1A, TUBA1B, TUBB, TUBB3, TUBB6, TWIST1, UBE2E2, UBE2S, UBTD1, ULBP2, UNC13D, UNC5B, UNC5C, UPP1, UXS1, VASN, VAT1, VCAN, VEGFC, VGLL3, VIM, VSNL1, WDR86, WNT10A, WNT5A, WNT7B, WT1, WWTR1, XXYLT1, XYLT2, YBX3, YIF1B, YWHAG, ZBED2, ZFHX4, ZFPM2, ZNF185, ZNF365, ZNF385A, ZNF521, ZNF750
